Paper: PMC6337024
Gene lists read by software from the paper's tables and supplementary files (Rummagene). Names were converted to human gene symbols, whatever the organism studied; row order is not kept.

Column: physiolgenomics.00044.2018.nxml--Gene_Symbol
Caption: 3.49 MFM; and sarcomeric protein tropomyosin beta chain (TPM2 ↓log2 3.24 MFM) (Fig. 5A, **Table 5**)  Proteins that were differentially expressed at >2 log2 fold in MFM compared with control horses at restPRDX6CPT1BNDUFS4NDUFA5UNC45BTPM2TCAPTPM3UTRNPSMC3DIABLORPL24RPS7IGHC1
Genes (13): CPT1B DIABLO NDUFA5 NDUFS4 PRDX6 PSMC3 RPL24 RPS7 TCAP TPM2 TPM3 UNC45B UTRN

Column: physiolgenomics.00044.2018.nxml--Gene
Genes (5): ACTC1 CBS DLK1 DSP USH2A
